Source: Rummagene, which extracts columns of genes from supplementary tables. Genes are given as human symbols even where the study used another organism, and not in the table's order.

Genes (1711): AAK1 AATF ABCA3 ABCA4 ABCB6 ABCG2 ABHD4 ABI2 ABL1 ACAD11 ACADL ACADM ACADVL ACAP1 ACAT2 ACER3 ACKR3 ACOX1 ACOX2 ACP3 ACP5 ACSF2 ACSL4 ACTA1 ACTC1 ACTG2 ACTN1 ACTN3 ACVR1 ADAM23 ADAMTS1 ADAMTS12 ADAMTS16 ADAMTS18 ADAMTS2 ADAMTS3 ADAMTS4 ADAMTS8 ADAMTS9 ADAMTSL3 ADGRA2 ADGRB1 ADGRG1 ADGRG2 ADM ADM2 ADORA1 ADPRH ADRA2A ADRA2C AEBP1 AFF2 AFP AGAP4 AGAP6 AGK AGPAT4 AHR AJUBA AKAP5 AKAP7 AKR7A2 ALCAM ALDH1A2 ALDH1B1 ALDH4A1 ALDOC AMOTL2 AMT ANAPC4 ANG ANGPTL4 ANKHD1 ANKRD10 ANKRD13B ANKRD30B ANKRD33B ANKRD35 ANKRD52 ANKRD65 ANKRD7 ANKS4B ANKUB1 ANO1 ANP32E ANPEP ANTXR1 AP3B2 AP3M2 AP5B1 APBA1 APELA APOBEC3B APOC1 AR ARAP2 ARAP3 ARF6 ARGLU1 ARHGAP21 ARHGAP24 ARHGAP28 ARHGAP29 ARHGAP31 ARHGAP36 ARHGAP4 ARHGAP45 ARHGEF10L ARHGEF17 ARHGEF25 ARID1B ARL3 ARL5A ARRB1 ARSL ARTN ASF1A ASXL3 ATCAY ATF3 ATG16L2 ATG4D ATP10A ATP13A2 ATP1A2 ATP2A3 ATP2B1 ATP2B4 ATP5PD ATP6V0E2 ATP6V1A ATP7A ATP8B3 ATP8B4 AUTS2 B3GAT1 B4GALNT3 BACE2 BACH2 BAIAP2 BAMBI BARX1 BASP1 BCAT1 BCKDHA BCL11B BCL2L11 BCL6B BCLAF1 BEND4 BEX1 BEX2 BEX3 BICRA BLOC1S4 BLVRA BMERB1 BMP2 BMP4 BMP7 BMPER BNC2 BPNT1 BPNT2 BRD4 BRSK2 BSCL2 BSG BTAF1 BZW2 C11orf96 C19orf47 C1QTNF6 C1orf54 C20orf96 C2CD2 C2CD4B C2orf72 C2orf92 C3orf80 C5 C6orf132 C9orf72 CA11 CA2 CA5B CA8 CABCOCO1 CACHD1 CACNA1G CACNA2D3 CADM1 CADM3 CALCOCO2 CALCR CALHM2 CALHM4 CALU CAMKV CAMSAP3 CAMTA2 CAPN12 CAPN13 CAPN5 CAPN9 CARMIL3 CASP8AP2 CASTOR2 CAVIN1 CBR1 CCDC106 CCDC134 CCDC136 CCDC14 CCDC149 CCDC150 CCDC71L CCDC74B CCDC82 CCKBR CCL26 CCL3L1 CCN1 CCN2 CCND3 CCNG1 CCNL1 CCNL2 CCPG1 CD1D CD200R1 CD46 CD63 CD74 CD99 CDC26 CDC42BPG CDC50A CDCA7L CDH11 CDH24 CDH4 CDH5 CDH9 CDK18 CDKN1C CDKN2D CDON CDX1 CEBPA CEBPB CEBPD CENPU CFAP95 CFC1 CGN CGNL1 CHAD CHCHD2 CHD7 CHEK2 CHIC2 CHMP6 CHN2 CHRD CHRDL1 CHRNA5 CHRNA7 CHST1 CHST2 CHST3 CHST6 CHST8 CILK1 CITED4 CKMT1A CKMT1B CLCN5 CLDN10 CLDN11 CLDN18 CLDN4 CLDN6 CLIC5 CLIP3 CLK1 CLPB CLSTN2 CNGA4 CNKSR3 CNN1 CNR1 CNTN4 CNTN5 CNTNAP2 CNTNAP3B COBLL1 COCH COL11A2 COL13A1 COL14A1 COL22A1 COL26A1 COL2A1 COL5A1 COL6A3 COL7A1 COL9A3 CORO2A COX18 COX20 CPEB2 CPEB3 CPEB4 CPNE3 CPT1C CRABP2 CRACD CRB2 CRB3 CREBBP CREBZF CRHBP CRIM1 CRIP2 CRIPTO CRLF1 CRMP1 CRPPA CRYBB1 CRYBG1 CRYM CSAD CSF1 CSRNP1 CST1 CTDSPL CTNNA1 CTSK CTSV CTU2 CUEDC2 CUTA CXCL1 CXCL8 CYFIP2 CYP1A1 CYP1B1 CYP27C1 CYP2S1 CYP4X1 CYP51A1 DAB1 DACT1 DAZ2 DCAF10 DCBLD1 DCC DCDC2 DCLK1 DCX DDX60 DEDD2 DEF8 DENND5B DEPDC7 DHCR7 DIAPH2 DIO2 DIO3 DIPK1A DISP1 DLGAP1 DLGAP4 DLL1 DLL3 DLX1 DLX2 DLX5 DMD DMKN DMPK DMRT1 DMTF1 DMXL1 DNAJB5 DNAJC2 DNAJC6 DNM1 DOCK2 DOCK3 DOCK9 DOK1 DOK4 DOK6 DPP7 DPPA4 DPY19L2 DPY19L3 DPYSL5 DR1 DRC11 DSE DTYMK DUSP1 DUSP2 DUSP8 DUSP9 DVL3 DYRK3 ECE1 ECEL1 ECSIT EDA EEF1A2 EEFSEC EFEMP1 EFHD2 EFNA1 EFNB2 EFNB3 EGFLAM EGLN3 EHD2 EIF1B EIF5 EIF5AL1 ELAPOR2 ELF4 ELL ELL2 ELOVL5 EMB EMC10 EME2 EN1 ENDOG ENG ENOSF1 ENPP1 ENTPD3 ENTREP2 EOMES EPAS1 EPB41L1 EPDR1 EPHA2 EPHA3 EPHA4 EPHA7 EPHB1 EPHB2 EPHB6 EPM2AIP1 EPOR EPS15 EPS8L2 EPSTI1 ERCC1 ERG28 ERN1 ERV3-1 ESAM ESCO1 ESRRA ESRRG ESYT1 ETV3 ETV4 ETV5 EVA1B EVI5L EVX1 EXOSC4 EXOSC6 EXPH5 EXTL2 F12 F2R F2RL1 FA2H FAAH FABP3 FADS1 FADS2 FADS3 FAM110A FAM124B FAM162B FAM174B FAM184A FAM184B FAM20A FAM219B FAM43A FAM86B1 FAR2 FAT2 FBLIM1 FBLN1 FBLN2 FBN1 FBN2 FBP1 FBRSL1 FBXL14 FBXO2 FBXO22 FCGBP FCHSD1 FCSK FDFT1 FDPS FEM1A FGF17 FGFBP1 FGFBP3 FGFR2 FHDC1 FHL2 FHL3 FIGN FKBP10 FLNB FLT1 FLVCR1 FMN2 FNBP1 FNDC10 FNDC5 FOLR1 FOS FOSL1 FOSL2 FOXA3 FOXF1 FOXF2 FOXI2 FOXJ1 FOXO3 FOXO4 FOXP4 FRG2C FRMD4B FRMD6 FRRS1 FRY FSD1 FSD1L FST FSTL1 FSTL4 FTL FUCA2 FUT4 FZD1 FZD10 FZD4 FZD7 FZD8 GAB2 GABBR1 GABRA1 GABRA2 GABRA3 GABRA4 GABRB3 GABRE GABRP GAD1 GADD45B GADD45G GADL1 GAL GALNT10 GALNT17 GALNT7 GALNTL6 GAN GAP43 GAPT GAREM1 GATA2 GATA3 GATA4 GATA5 GATAD2A GATM GCDH GCNT1 GDAP1 GFRA2 GGT1 GLI2 GLI3 GLIPR2 GLIS3 GLMN GLS2 GNA11 GNA14 GNAL GNAZ GNG2 GNRHR GOLGA8A GOLGA8B GPC1 GPC4 GPC6 GPER1 GPR143 GPR157 GPR162 GPR173 GPR176 GPRC5B GPRC5C GPSM3 GPX2 GPX3 GREB1L GREM1 GRHL1 GRHL2 GRIA2 GRIK5 GRIP1 GRM8 GSTA1 GSTA2 GSTM2 GSTM3 GSTT2B GTF2IRD2B GTF3A GYG1 GYS2 GZMK H1-10 H2AC25 H2AJ H2BC26 HAGH HAND1 HAND2 HAS1 HAS2 HAS3 HAUS1 HCK HDAC4 HDAC6 HDAC9 HDIP1 HEBP1 HECA HEG1 HELZ HERC1 HERC3 HERC5 HERPUD1 HES6 HGF HHIP HIBCH HIC2 HINT3 HIPK2 HIPK3 HIVEP1 HIVEP2 HK2 HLA-B HLA-C HLA-DRA HMGA2 HMGCR HMGCS1 HMOX1 HMX1 HNRNPD HNRNPH1 HORMAD1 HOXB2 HOXB5 HOXB6 HOXB8 HOXB9 HPCAL1 HPGD HS3ST3A1 HS3ST4 HS6ST2 HSBP1 HSD17B11 HSD17B4 HSD17B7 HSF1 HSPA1A HSPB8 HTR7 HTRA3 HUWE1 HVCN1 HYI HYOU1 ICAM1 ID1 ID2 ID3 ID4 IDI1 IER2 IER5L IFFO2 IFI16 IFITM1 IFITM3 IFNGR1 IFT25 IFT27 IFT46 IGDCC3 IGF1 IGF1R IGF2 IGFBP3 IGFBP4 IGFBP6 IGLON5 IGSF1 IGSF21 IGSF9 IKBIP IL17RC IL17RD IL17RE IL18BP IL23A IL6R IMPDH1 INF2 INHBB INO80C INSIG1 INSYN1 INSYN2B INTS6L IQCE IQGAP2 IRAG1 IRF2BPL IRS4 IRX6 ISL1 ITGA5 ITGA7 ITGA9 ITGAV ITGB3 ITGB4 ITGB5 ITLN2 ITPR2 JADE3 JAG1 JAK2 JAKMIP1 JAM3 JDP2 JMY JUN JUNB JUND JUP KANK3 KANK4 KANTR KAT2B KAT7 KBTBD7 KCND1 KCND3 KCNE3 KCNJ12 KCNJ3 KCNK1 KCNK12 KCNMA1 KCNQ2 KCNQ3 KCNS3 KCNT2 KCNV1 KCTD17 KDM4B KDM6B KDM7A KDR KEL KHDC4 KHNYN KIAA0513 KIAA1217 KIF13B KIF16B KIF1A KIF1C KIF21A KIF5A KIFAP3 KIT KLF4 KLF5 KLHL24 KLHL4 KLK6 KLKB1 KLRB1 KLRG2 KRAS KRT18 KRT7 KTI12 L1CAM L1TD1 LAMA2 LAMA4 LAMC2 LAMP2 LARGE2 LBH LCK LDHA LDLR LEFTY2 LENG8 LGALS3BP LGR5 LHX1 LIN7B LIN7C LINGO1 LIPA LIPH LMOD2 LNX1 LONP2 LPAR2 LRATD2 LRIG1 LRP10 LRP11 LRP2 LRP4 LRP8 LRRC32 LRRC75B LRRFIP1 LRRN1 LRRN2 LUC7L3 LY6G5B LYNX1 LYPD1 LYST LZTS1 MAB21L3 MACIR MACROD1 MAF MAFB MAGED4 MAGEH1 MAGI3 MALL MAML2 MAN1C1 MANEA MAP1A MAP2K3 MAP3K12 MAP3K6 MAPK11 MAPK12 MAPK14 MAPK8IP2 MARCHF1 MARK1 MARK2 MAST2 MAT2A MATN3 MATR3 MBOAT2 MCOLN1 MCOLN3 MECOM MED12L MED13L MEGF9 MEIS1 MEIS2 MERTK MEST METRNL MEX3D MFAP3L MFGE8 MFSD6 MGAT5B MGRN1 MICAL1 MID1 MID1IP1 MIDEAS MIDN MITD1 MITF MIXL1 MLXIP MMP14 MMP15 MMP17 MMP24OS MMP25 MMRN2 MN1 MOB3B MOSPD1 MPC2 MPDU1 MPP3 MRGPRF MRPL46 MRPL53 MSANTD2 MSI1 MSMO1 MSX1 MSX2 MT1E MT1F MT1G MT1H MT2A MTR MTSS2 MTUS1 MTUS2 MVB12B MVP MXRA5 MYC MYCN MYL9 MYLK3 MYO1B MYO5B MYO5C MYO7A MYOZ3 MYSM1 MZF1 N4BP2L2 N4BP3 NAALADL2 NAF1 NALF1 NAP1L1 NBEA NBL1 NBPF1 NBPF11 NBPF12 NBPF15 NBPF20 NBPF26 NCAN NCEH1 NCKAP1 NCKAP5 NCOA2 NCOA4 NCOA7 NDRG1 NDRG4 NDUFA9 NDUFAF3 NDUFC2-KCTD14 NEB NEBL NECAB1 NECAB3 NEDD9 NEFL NEIL1 NEK6 NELL2 NEO1 NET1 NF2 NFATC4 NFE2L3 NFKBIA NFKBIL1 NGFR NHSL1 NHSL2 NIBAN1 NIPAL3 NKAIN1 NKTR NKX2-4 NLGN2 NLGN3 NMT2 NOCT NOG NOS1 NOS3 NPAT NPBWR1 NPEPL1 NPFF NPFFR2 NPHP4 NPIPA2 NPM2 NPR1 NPY NPY1R NQO2 NR2F2 NR4A2 NRBP2 NRK NSMCE1 NT5C2 NTRK3 NTS NUAK1 NUDT1 NUDT11 NUDT15 NUDT4 NYNRIN OAF OBI1 OBSCN ODAM OGT OLFM1 OLFM3 OPRK1 OR1C1 OR4M1 OR5V1 ORMDL1 OVCH2 OVOL1 OVOL2 OXTR P2RY1 P3H1 P3H2 P4HTM PABPC1L PACS1 PACSIN3 PAK6 PALLD PALM PALM3 PAM PAN3 PAQR8 PARD3B PAXBP1 PC PCBP2 PCDH1 PCDH11X PCDH19 PCDH20 PCDH7 PCDHB5 PCK2 PCMTD1 PCOLCE2 PCP4L1 PCSK2 PCSK6 PCSK9 PCYT1B PDE2A PDE4B PDGFRA PDHB PDIA3 PDK4 PDLIM1 PDLIM7 PDZD4 PDZK1 PEA15 PEG10 PELI2 PEX3 PGAP4 PGGHG PHC1 PHC2 PHF1 PHKA1 PHLDA1 PHLPP1 PHTF1 PIAS3 PIK3R1 PIM2 PINK1 PIPOX PIR PITX2 PIWIL1 PKDCC PKIB PLA2G3 PLAAT3 PLAAT5 PLBD1 PLCB2 PLCB4 PLCXD1 PLEKHA2 PLEKHA4 PLEKHA7 PLEKHG5 PLEKHM2 PLEKHM3 PLEKHO1 PLK2 PLP1 PLPP2 PLPP4 PLS3 PLXNB1 PLXNB2 PMM1 PMP22 PNISR PNMA2 PNMA3 PNN PNP PNPLA6 PODXL POLR2A POLR2J3 POM121C POMK PON2 POP1 POU4F1 PPARG PPDPF PPP1R14C PPP1R15A PPP1R16B PPP1R1B PPP2R2C PQBP1 PRDM5 PREX2 PRKACB PRKCA PRKCE PRKD1 PRND PROB1 PRPH PRR11 PRR15 PRR16 PRRG3 PRRT2 PRRT3 PRSS12 PRSS23 PRUNE2 PRXL2B PSAT1 PSD4 PSIP1 PSTPIP2 PTAR1 PTCD1 PTGR1 PTH1R PTPN12 PTPN2 PTPN21 PTPN23 PTPRC PTPRF PVR PVRIG PXDC1 PYGL PYY QKI QNG1 R3HCC1 RAB11FIP1 RAB11FIP3 RAB17 RAB20 RAB37 RAB3B RAB3C RAD54L2 RAI1 RAMP1 RAP1A RAP1GAP2 RARG RARRES2 RASD1 RASGRP1 RASGRP2 RASL11B RBBP8NL RBM24 RBM47 RBP1 RCAN2 RCAN3 RCSD1 REC8 REEP2 RELL2 RELN RERE RFK RGL3 RGS1 RGS13 RGS16 RGS17 RGS2 RGS5 RGS6 RGS9 RHBDL3 RHOB RHOQ RHOU RHPN1 RHPN2 RIC1 RIC3 RIN3 RIPOR1 RNF126 RNF144B RNF145 RNF152 RNF157 RNF187 RNF19A RNF6 RNPEPL1 ROBO1 ROBO2 ROR1 RPL10 RPL41 RPRM RPRML RPS6KA4 RPSA RPUSD3 RREB1 RRM2B RSPO2 RTN1 RUBCN RYR1 RYR2 S100A14 S100A16 S100Z SALL1 SALL2 SAMD11 SAMD3 SAMHD1 SASH1 SAT1 SAXO6 SCD SCG3 SCG5 SCMH1 SCN3A SCN8A SCP2 SDC1 SDC4 SDK1 SELENON SEMA3C SEMA3G SEMA4A SEMA4F SEMA5A SEMA6B SEMA6C SEMA6D SEPHS1 SEPTIN11 SEPTIN6 SEPTIN7 SEPTIN8 SERINC2 SERPINA5 SERPINB1 SERTAD1 SERTAD2 SETD1B SETD4 SEZ6L2 SFMBT2 SFRP2 SFT2D2 SGCG SGK1 SGK2 SGPP1 SGSM2 SH3BP4 SH3RF1 SH3RF2 SHC1 SHD SHH SHISA3 SHISA4 SHISA6 SHMT1 SHMT2 SHROOM3 SHROOM4 SIK2 SIPA1L3 SIX1 SKIDA1 SLC12A2 SLC16A10 SLC16A2 SLC16A3 SLC16A9 SLC17A9 SLC1A5 SLC25A23 SLC25A27 SLC25A29 SLC25A35 SLC25A36 SLC25A48 SLC26A6 SLC26A7 SLC27A3 SLC29A1 SLC2A1 SLC2A13 SLC2A6 SLC34A2 SLC35E4 SLC38A5 SLC39A1 SLC39A14 SLC39A2 SLC39A8 SLC45A4 SLC46A3 SLC4A11 SLC6A1 SLC6A2 SLC7A11 SLC7A3 SLC7A5 SLC7A8 SLC8A1 SLC9A5 SLCO4C1 SLFN13 SLFN5 SLIT3 SLITRK2 SMAD6 SMAD7 SMAD9 SMAGP SMARCA2 SMARCAD1 SMC6 SMIM10L2A SMIM14 SMIM32 SMN1 SMPD1 SMTNL2 SNAI1 SNAI2 SNAPC1 SNPH SNRNP48 SOCS3 SORBS2 SORT1 SOWAHA SOWAHC SOWAHD SOX13 SOX15 SOX5 SOX6 SOX9 SP8 SPARC SPATA1 SPATA13 SPATS2L SPHK1 SPNS2 SPPL2A SPRY4 SPSB3 SPTBN1 SPTBN2 SPTLC3 SQLE SREK1 SREK1IP1 SRGAP1 SRSF10 SRSF11 SRY SSH2 ST6GAL1 ST6GALNAC3 ST6GALNAC5 ST8SIA2 STARD10 STARD4 STK17A STK17B STMN2 STMN3 SUCLA2 SUCLG1 SULF1 SULF2 SUSD2 SV2A SVEP1 SYDE2 SYNDIG1 SYNE1 SYNGAP1 SYNGR3 SYNPO2 SYT11 SYT13 SYT4 SYTL5 TAC3 TACC1 TACR1 TAF1D TAF4 TAFA5 TANC2 TBC1D16 TBC1D3L TBP TBX2 TBX20 TBX3 TBXT TCEAL5 TCEAL7 TCEAL8 TCEAL9 TCF4 TCF7L2 TCIRG1 TCL1A TCN2 TDRD7 TDRKH TEAD1 TENM4 TENT4B TENT5C TES TET3 TGFBRAP1 THOC1 THRB THY1 THYN1 TIA1 TICAM1 TINAGL1 TINCR TLCD3B TLE1 TLE3 TLN2 TLNRD1 TM7SF2 TMC6 TMCC1 TMCC2 TMCC3 TMEM108 TMEM132E TMEM139 TMEM26 TMEM37 TMEM51 TMEM54 TMEM63A TMEM64 TMEM65 TMEM88 TMPPE TMPRSS11D TMSB4X TMTC1 TNFAIP2 TNFRSF11B TNFSF13B TNIK TNNI3 TNNT1 TNRC6B TNS2 TNS4 TOM1L2 TOR1AIP2 TOX2 TOX3 TP53I11 TPM2 TPM4 TPP1 TPPP3 TPR TPRA1 TPST2 TRAF3IP2 TRANK1 TRAPPC3L TRHDE TRIL TRIM2 TRIM46 TRIM47 TRIM5 TRIM61 TRIM65 TRIM8 TRPC6 TSC22D2 TSC22D3 TSFM TSHZ1 TSPAN15 TSPAN2 TSPAN3 TSPAN9 TSPOAP1 TTC14 TTC7A TTC7B TTLL6 TUBA4A TUBGCP2 TUFT1 TULP4 TUNAR TUSC1 UBALD2 UBE2T UHRF2 UMODL1 UNC13A UNC5B UNC5CL UPF3B UQCC3 UQCRB USP20 USP28 USP43 USP44 USP51 USP9Y UTF1 UTRN UTS2R VANGL1 VARS2 VASH2 VCL VEGFA VEGFC VGLL3 VIL1 VIM VMA21 VPS13A VRTN VSIG10 VSIG10L VTCN1 VWA1 VWA5B2 VWF WASL WDFY2 WDR27 WDR35 WDR86 WDR91 WFDC2 WLS WNT11 WNT2 WNT3 WNT8A WTIP WWTR1 XRN1 YPEL2 YRDC YTHDF1 ZBED5 ZBTB17 ZBTB38 ZBTB46 ZC4H2 ZCCHC14 ZCCHC2 ZDHHC11 ZDHHC17 ZDHHC24 ZDHHC6 ZEB2 ZFHX3 ZFHX4 ZFP36L1 ZFP36L2 ZFPM1 ZFR2 ZFTA ZIC2 ZIC3 ZMAT1 ZMIZ2 ZNF100 ZNF117 ZNF132 ZNF154 ZNF160 ZNF208 ZNF213 ZNF251 ZNF273 ZNF334 ZNF33A ZNF362 ZNF391 ZNF397 ZNF430 ZNF503 ZNF521 ZNF524 ZNF528 ZNF558 ZNF589 ZNF600 ZNF628 ZNF703 ZNF704 ZNF71 ZNF711 ZNF750 ZNF83 ZNF880 ZNF93 ZRANB2 ZSCAN10 ZSCAN5A ZYG11A
Column: mmc4.xlsx-D2-DEGs_between_SOX15_KO_DPs_and_WT_DPs_cells_at_day_2_padj_0_05_Log2FoldChange_0_5_SOX15_KO_WT_or_Log2FoldChange_-0_5_SOX15_KO_WT

Genes (2237): AADAC AADACL3 AADAT AATF ABCA2 ABCA7 ABCB8 ABCC2 ABCC4 ABHD12 ABHD12B ABHD14A ABHD2 ABLIM1 ABO ABR ACADS ACAN ACER3 ACOT7 ACP6 ACSF3 ACSL1 ACSL4 ACTC1 ACTG2 ACTN1 ADAM11 ADAM12 ADAM19 ADAM23 ADAM28 ADAM33 ADAM8 ADAM9 ADAMTS12 ADAMTS14 ADAMTS16 ADAMTS17 ADAMTS19 ADAMTS2 ADAMTS20 ADAMTS4 ADAMTS6 ADAMTS8 ADAMTSL3 ADAP2 ADARB1 ADCY8 ADGRD1 ADGRG2 ADIPOQ ADM ADORA2A ADTRP AEN AFAP1L1 AFF2 AFF3 AFG2B AFP AGAP1 AGAP4 AGAP5 AGAP6 AGER AGMO AGPAT3 AGPAT4 AHNAK2 AIFM3 AIRE AKAP10 AKAP12 AKAP5 AKR1B10 ALCAM ALDH1A1 ALDH2 ALDH5A1 ALDOA ALDOC ALG12 ALG14 ALK ALPG ALS2CL AMER2 AMFR AMMECR1 AMN AMOTL1 AMT ANGEL2 ANGPT1 ANGPTL2 ANGPTL4 ANKHD1-EIF4EBP3 ANKLE2 ANKMY2 ANKRD13B ANKRD26 ANKRD34B ANKRD35 ANKRD6 ANKRD62 ANKRD65 ANO10 ANO2 ANP32E ANXA3 AOC2 AOC3 AP1G2 APBA2 APBB1 APBB3 APLP1 APOB APOE ARAP3 ARGLU1 ARHGAP11B ARHGAP21 ARHGAP23 ARHGAP27 ARHGAP28 ARHGAP31 ARHGAP33 ARHGAP44 ARHGEF10L ARHGEF15 ARHGEF17 ARHGEF35 ARHGEF39 ARHGEF4 ARID1B ARID5B ARL15 ARL6IP5 ARL6IP6 ARMH4 ARRB1 ARRB2 ARRDC3 ARSB ARSI ARTN ASAP2 ASAP3 ASCL1 ASCL5 ASIC1 ASMTL ASPH ASPM ASPNAT ASS1 ASTN1 ATAD3C ATCAY ATF3 ATG9B ATP10A ATP11C ATP1A1 ATP1B2 ATP2C2 ATP6V0E2 ATP7A ATP9A ATPAF2 ATXN7 AUTS2 AXIN2 B3GLCT B3GNT4 B3GNT7 B4GALNT2 B4GALT5 B4GALT6 BACE2 BACH2 BAD BAHCC1 BAIAP2 BAIAP3 BARX1 BASP1 BAZ1A BBX BCHE BCL11B BCL3 BCL7A BCL7C BCLAF3 BCO2 BEND4 BFSP2 BICRA BIVM-ERCC5 BLCAP BLVRB BMP2K BNIPL BOD1L1 BORCS8 BRI3 BRI3BP BRICD5 BRSK1 BTAF1 BTD BTG1 BTG2 C14orf132 C15orf40 C15orf62 C16orf54 C18orf32 C19orf85 C1QTNF12 C1QTNF4 C1QTNF5 C2CD2 C2CD4A C3orf52 C4orf50 CA12 CA14 CABCOCO1 CACNA1G CACNA1H CACNA2D3 CACNG8 CADM4 CALB1 CALHM2 CALML4 CALML5 CAMSAP1 CAMSAP3 CAPNS1 CAPS CARD10 CARF CARMIL1 CARMIL2 CARS1 CASK CASP6 CASP9 CAST CASTOR2 CATSPERG CBFB CBLC CBLL1 CBX4 CCDC127 CCDC14 CCDC149 CCDC18 CCDC57 CCDC69 CCDC74B CCDC82 CCDC85A CCDC86 CCKBR CCL3L1 CCN1 CCN2 CCNB1IP1 CCND3 CCNI CCNL2 CCNT1 CCNT2 CCPG1 CD200 CD34 CD38 CD69 CD83 CDC20 CDCA3 CDH18 CDH23 CDH24 CDH4 CDH7 CDH8 CDHR1 CDK2 CDK3 CDK6 CDKN1C CDO1 CDR2L CDRT4 CDX1 CEBPA CEBPD CEL CELF2 CELSR1 CELSR2 CELSR3 CENATAC CENPA CENPF CENPVL3 CEP83 CEP95 CEPT1 CERS4 CFAP54 CFAP95 CFLAR CHAD CHCHD2 CHCHD4 CHD1 CHD5 CHIC2 CHL1 CHMP1B CHODL CHORDC1 CHPT1 CHRFAM7A CHRNA5 CHRNA7 CHST1 CHST2 CHST8 CHSY1 CHSY3 CIAO3 CILP CIMAP3 CIP2A CITED2 CITED4 CKAP4 CKMT1B CLCN2 CLDN10 CLDN15 CLDN6 CLEC11A CLEC2D CLIC6 CLIP3 CLK1 CLK4 CLU CMPK2 CMTM8 CMTR2 CNIH2 CNKSR3 CNMD CNN1 CNN2 CNN3 CNNM1 CNR1 CNTD1 CNTFR CNTN1 CNTN4 CNTN5 CNTN6 CNTNAP2 CNTNAP3 COBL COL11A2 COL13A1 COL14A1 COL15A1 COL17A1 COL18A1 COL1A2 COL23A1 COL2A1 COL3A1 COL4A1 COL4A2 COL5A2 COL6A2 COL7A1 COL9A2 COMMD7 COPRS COQ4 CORO2A COTL1 COX10 COX19 CPEB1 CPEB4 CPED1 CPLX1 CPNE7 CPT1B CRACD CRACR2B CRB3 CREB3L1 CREB3L2 CREG2 CRELD1 CRHBP CRIP2 CRIPTO CRLF1 CRLF3 CRMP1 CRPPA CRTC3 CRYBG3 CRYGD CRYGS CRYL1 CSAD CSGALNACT1 CSNK2B CSRNP1 CSRP1 CSRP2 CST1 CST4 CTH CTNNA3 CTNND2 CTSB CTSC CTSE CTSK CTXN1 CUX2 CXCL12 CXCL14 CXXC4 CYB561A3 CYB5R1 CYBA CYBB CYFIP2 CYP11A1 CYP1A1 CYP1B1 CYP27A1 CYP2D6 CYP2S1 CYP39A1 CYTH1 CYTH3 CYYR1 DAAM2 DACT2 DACT3 DAXX DBNDD1 DCAF4 DCAF8 DCBLD1 DCC DCHS1 DCHS2 DCLK1 DCLK2 DCX DCXR DDAH1 DDB2 DDHD1 DDIT4 DDIT4L DDX11 DDX17 DDX39B DDX53 DEFB1 DENND11 DENND1B DENND2A DENND3 DENND4C DENND5B DEPP1 DES DGAT2 DGCR6 DGCR8 DGKH DHCR24 DHRS11 DHRS7 DHRS7B DIO2 DIP2C DIPK2A DKK3 DLC1 DLG4 DLG5 DLGAP1 DLGAP3 DLX3 DMD DMRT1 DMTF1 DMTN DNAH10 DNAJB5 DNAJC1 DNAJC6 DNASE1 DNASE2 DNLZ DNMT3B DNPEP DOC2B DOCK3 DOCK4 DOCK7 DOCK9 DOK3 DOK5 DOK6 DPP7 DPY19L3 DPYSL3 DPYSL4 DR1 DRD2 DRD4 DSEL DTNBP1 DUSP1 DUSP10 DUSP8 DUSP9 DVL3 DYNAP DYNC1LI2 DZIP1L EBF2 EBF4 ECEL1 ECHDC2 ECM1 EDA EDA2R EDIL3 EDN1 EDNRB EEF1A2 EEF2KMT EEPD1 EFEMP1 EFHC1 EFHD2 EFNA1 EFNA2 EFNB2 EFR3B EGFL6 EGFL7 EGFL8 EGFLAM EGFR EGR1 EGR2 EGR3 EHBP1L1 EHD2 EIF4A2 EIF5 EIF5A ELAVL2 ELFN1 ELK4 ELOVL5 EMB EMC10 EME2 EML1 EMP2 EN2 ENDOD1 ENG ENGASE ENOSF1 ENPP1 ENPP2 EPB41L1 EPHA1 EPHA3 EPHA7 EPHB1 EPHB6 EPHX1 EPM2AIP1 EPPIN ERAP1 ERBB4 ERMARD ERO1A ERVW-1 ESPL1 ESPN ESX1 ETFA ETS1 ETV1 ETV4 ETV5 EVI2A EVI5L EVL EVX1 EXD1 EXOC4 EXT1 EYA4 F13A1 FA2H FAAH FABP3 FADD FADS3 FAM110B FAM117A FAM124B FAM135B FAM156A FAM162B FAM171A1 FAM171A2 FAM174B FAM184A FAM184B FAM20C FAM219B FAM222A FAM227A FAM229A FAM43A FAM47E FAM86B1 FAM89A FAN1 FAR2 FARP1 FARS2 FAT3 FBF1 FBLIM1 FBLN1 FBLN2 FBLN5 FBN1 FBP1 FBRSL1 FBXO2 FBXO22 FBXO34 FBXO44 FCGRT FCHSD2 FECH FGD3 FGD4 FGF3 FGFBP3 FGFR2 FGFRL1 FHDC1 FHL2 FIGNL2 FILIP1 FIRRM FKBP1B FKBP5 FKBP9 FLI1 FLNA FLRT2 FLVCR1 FMN1 FMN2 FMO1 FNBP4 FOCAD FOLR1 FOLR3 FOS FOSB FOXC2 FOXF2 FOXH1 FOXI3 FOXO4 FOXO6 FRG2C FRMD4B FRMPD3 FRY FRZB FSCN1 FSTL5 FTSJ3 FUNDC2 FXYD6 FYB1 FZD10 FZD3 FZD5 GAB2 GABPB1 GABRA1 GABRA2 GABRA3 GABRB2 GABRE GABRQ GADD45B GADL1 GAL GALK1 GALNT10 GALNT12 GALNT17 GAMT GAREM1 GAS1 GAS6 GAS7 GATA3 GATA4 GATA5 GATD1 GBX2 GCA GCNT1 GCNT2 GDPD5 GEN1 GFRA3 GGN GHR GIGYF1 GIPC2 GIPC3 GJA1 GK GKAP1 GLB1L3 GLI2 GLI4 GLIPR2 GLIS1 GLIS2 GLIS3 GLMN GLT1D1 GLUL GLYATL2 GMIP GNA14 GNAO1 GNB3 GNG5 GOLGA8A GOLGA8B GOLPH3L GPAM GPC2 GPC3 GPC4 GPC6 GPD2 GPER1 GPHA2 GPLD1 GPM6B GPNMB GPR153 GPR156 GPR161 GPR173 GPR39 GPR50 GPR65 GPRC5A GPRIN3 GPSM1 GPX3 GPX7 GRB2 GRB7 GREB1L GREM1 GREM2 GRIK3 GRIP1 GRM4 GSDMB GSDMD GSN GSR GSTA1 GSTA2 GSTA3 GSTM2 GSTO1 GSTZ1 GVQW3 GYG1 GYG2 GYPC H2AC25 H2AC6 H2BC21 HACE1 HAGH HAP1 HAPLN1 HAS3 HCK HCN2 HCN4 HDAC5 HDAC9 HDDC2 HDIP1 HEATR1 HECA HEG1 HELLS HEMK1 HEPH HERC3 HERC6 HES1 HES2 HES4 HEY1 HGF HHIPL1 HHLA1 HIC1 HIGD1A HIPK2 HIPK3 HIVEP1 HIVEP3 HLA-B HLA-DPB1 HLA-DRB1 HLA-DRB5 HLCS HMG20B HMGA2 HMMR HNRNPA0 HNRNPA1 HNRNPH1 HNRNPL HOMER2 HOXD1 HPCAL1 HRH2 HS3ST3A1 HS3ST4 HSD17B11 HSD17B14 HSPA12B HSPA1A HSPA5 HSPH1 HTD2 HTN1 HTN3 HTR1B HTR2B HYI IBTK ICAM3 ICOSLG ID2 ID3 IDH1 IDH2 IER2 IFFO2 IFI16 IFI27L2 IFIH1 IFITM1 IFITM3 IFNLR1 IFT27 IGDCC4 IGF2 IGF2BP1 IGFBP3 IGFBPL1 IGLON5 IGSF1 IGSF10 IGSF3 IGSF9 IL10RA IL13RA1 IL13RA2 IL17RA IL17RC IL17RD IL18BP IL32 IL6R IL7 INA INAFM2 INHBB INO80C INO80E INPP4B INSYN1 INSYN2B INTS3 INTS6L IQSEC1 IQSEC2 IRF1 IRF6 IRF7 IRF8 IRS4 IRX1 IRX6 ISOC1 ISOC2 ITGA10 ITGA11 ITGA3 ITGA9 ITGB4 ITGB5 ITPKB JADE2 JAG2 JAKMIP2 JCAD JRK JUN JUNB JUND KANK1 KAT2A KAZN KBTBD11 KCMF1 KCNAB2 KCNB1 KCND3 KCNE3 KCNE5 KCNG1 KCNH5 KCNJ8 KCNK10 KCNK12 KCNMA1 KCNMB1 KCNMB4 KCTD6 KCTD7 KDM1A KDM4B KDM4C KHDC4 KHDRBS3 KIAA0930 KIAA1549 KIF14 KIF1A KIF21A KIF21B KLC3 KLF2 KLF5 KLF6 KLHDC7A KLHL12 KLHL23 KLHL24 KLHL26 KLHL29 KLHL33 KLRB1 KRT10 KRT16 KRT18 KRT8 L1TD1 L3MBTL1 L3MBTL3 LAMA1 LAMA2 LAMA4 LAMC2 LAMC3 LAMP2 LARGE1 LARP1B LARP4 LBH LDHB LDLRAD4 LDLRAP1 LEAP2 LEFTY1 LEFTY2 LEMD3 LENG8 LETMD1 LGALS3BP LGR4 LGR6 LHFPL4 LHX1 LHX4 LIME1 LIN28A LINS1 LIPE LIPH LIPI LITAF LMBRD1 LNX1 LONRF2 LONRF3 LOXL1 LPAR6 LPL LPP LRAT LRATD1 LRIG3 LRP2 LRP3 LRP8 LRRC4B LRRC4C LRRN1 LRRN2 LRRN3 LRRN4 LRRTM3 LSAMP LTB4R LTB4R2 LTBP1 LTBP3 LTBP4 LUC7L3 LUZP2 LY6G5B LYN LYNX1 LYPD1 LYST LZTR1 LZTS1 MAGEB17 MAGEH1 MAGI3 MAL2 MAML2 MAN1A1 MAN1C1 MAN2B2 MANBA MAP2K3 MAP3K6 MAP6 MAPK13 MAPK4 MAPK7 MAPK8IP1 MAPK8IP3 MARCHF1 MARVELD3 MASP1 MAST2 MAT2A MATN2 MBD2 MBD6 MBNL3 MCAM MCF2L MCM9 MCU MCUB MDGA2 MDM4 MDN1 MECOM MEDAG MEGF9 MEN1 MEPCE MERTK METTL21A METTL3 MEX3D MFAP3L MFHAS1 MFSD12 MFSD8 MICAL1 MICAL2 MID1 MID1IP1 MIF4GD MIGA2 MIMS2 MIS18BP1 MITD1 MLF1 MLLT3 MLLT6 MLXIP MMD MMP10 MMP11 MMP17 MMP2 MMP28 MMS22L MN1 MNMIP1 MORC4 MPDU1 MPDZ MPHOSPH8 MPND MPP3 MRAP2 MRGPRX1 MRNIP MRPL36 MRPL41 MRPS25 MRPS30 MS4A4A MS4A6A MSANTD2 MSANTD3 MSC MSH3 MSH5 MSI1 MSRA MSRB2 MT1E MT1G MT1X MT2A MTCL1 MTSS2 MTUS2 MUC12 MUC4 MUS81 MVP MXD4 MXRA5 MYADM MYC MYCN MYH3 MYH7B MYL3 MYL5 MYL6 MYL9 MYLIP MYO18A MYO18B MYO1B MYO3A MYOF MYRF MZF1 N4BP3 NAA16 NAA38 NABP1 NAF1 NALF1 NANOGP8 NANOS1 NAPEPLD NAPRT NAT10 NAV3 NBL1 NBPF11 NBPF12 NBPF15 NBPF20 NBPF9 NCAM1 NCK2 NCKAP1L NCMAP NCOA1 NCS1 NEDD4 NEDD4L NEDD9 NEFL NEIL1 NEK6 NEK8 NET1 NETO2 NEURL1 NEUROG1 NEXN NF2 NFASC NFAT5 NFATC2 NFE2L3 NFIB NGEF NHEJ1 NHERF1 NHERF2 NHLRC3 NHSL1 NHSL2 NICOL1 NID1 NID2 NKAIN1 NKAIN4 NKD2 NKTR NKX2-4 NLRP1 NMNAT2 NMT2 NODAL NOL4 NOMO3 NOP56 NOS3 NOTCH2 NOTCH3 NOTUM NOVA2 NPAS1 NPFFR2 NPHP4 NPIPB11 NPIPB3 NPIPB5 NPY NPY1R NQO2 NR2C2 NR5A1 NRARP NRBP2 NRK NSG1 NSMCE1 NSMCE3 NSMF NTM NTN1 NTPCR NTRK2 NUAK1 NUAK2 NUCB2 NUDT10 NUDT11 NUDT14 NUMBL NUTM2G NYNRIN OAZ2 OBI1 OC90 ODC1 ODR4 OGT OLFM1 OLFM3 OLFML3 OPHN1 OPLAH OR10A6 OR5H14 OR8G5 ORAI2 OSBPL10 OSBPL5 OSMR OSTM1 OTOGL OTP OTUD6B OVCH2 OVOL1 OXT OXTR P4HA2 PABPC1L PABPC5 PAK6 PALLD PALM PAM PAMR1 PAN2 PAPPA PAPSS2 PAQR6 PARD3B PARD6G PARM1 PARP1 PARP15 PAX5 PAXBP1 PC PCDH10 PCDH19 PCDH7 PCDHA10 PCDHA4 PCDHAC2 PCDHB10 PCDHB11 PCDHB12 PCDHB16 PCDHB2 PCDHB7 PCDHB9 PCDHGA10 PCDHGA11 PCDHGB2 PCDHGB4 PCDHGB6 PCDHGB7 PCDHGC3 PCF11 PCGF5 PCMTD1 PCOLCE2 PCP4 PCSK1N PCSK5 PDE10A PDE1C PDE4A PDE4B PDE5A PDGFB PDGFRB PDHB PDLIM1 PDLIM2 PDLIM4 PDLIM5 PDLIM7 PDPN PDZD4 PDZD8 PECR PELI2 PEPD PEX3 PGBD5 PHACTR1 PHACTR2 PHC1 PHC2 PHF1 PHF24 PHIP PHLDA1 PHLDA2 PHLDB3 PI15 PIAS3 PID1 PIEZO2 PIF1 PIGG PIK3AP1 PIK3IP1 PIK3R1 PILRB PIM3 PIP5K1B PIP5KL1 PITPNM3 PITX2 PKDCC PKIA PKIB PKIG PKN1 PKP3 PLA2G12A PLA2R1 PLAT PLAUR PLCD4 PLCG2 PLEKHA1 PLEKHA6 PLEKHA7 PLEKHG1 PLEKHG5 PLEKHG6 PLEKHM3 PLEKHO2 PLK1 PLP1 PLPP2 PLPP4 PLPP6 PLPPR2 PLPPR3 PLS3 PLXNA4 PLXNB2 PM20D2 PNISR PNMA2 PNN PNPT1 PNRC2 PODXL2 POLE4 POLG2 POLM POLQ POLR2J2 POMC POMK PON2 POTEB2 POTED POTEF POTEI PPFIBP2 PPIL3 PPL PPP1R14C PPP1R15A PPP1R16B PPP1R1B PPP2R3A PPRC1 PRAG1 PREX1 PREX2 PRIMA1 PRKACB PRKAG2 PRKAR2B PRKCD PRKCZ PRKG1 PRMT2IP PROB1 PROCA1 PROCR PROKR1 PROKR2 PROS1 PRP4K PRPH PRPS2 PRR36 PRR5 PRRG1 PRRT2 PRRT3 PRRX2 PRSS23 PRSS53 PRTG PRUNE2 PSD3 PSME3IP1 PSORS1C2 PTAR1 PTBP3 PTCH2 PTGES3L PTGES3L-AARSD1 PTH2R PTHLH PTN PTPMT1 PTPN13 PTPN14 PTPN5 PTPRC PTPRCAP PTPRF PTPRU PVRIG PWWP2B PXDN PXDNL PYDC1 PYGL QKI QNG1 QPCT QRFPR QRICH2 QSER1 QTRT2 RAB11FIP4 RAB17 RAB20 RAB29 RAB32 RAB40B RAB5A RAB6B RAB7B RAB9A RABGAP1 RABL2A RABL2B RAC3 RAD23B RAI1 RALGAPA2 RALGDS RANBP1 RANBP9 RAP1GAP2 RASAL2 RASGEF1A RASIP1 RASL10B RASSF2 RASSF4 RASSF9 RBM19 RBM20 RBM24 RBM25 RBM5 RBMS3 RBP1 RBP7 RCAN2 RCAN3 RCN3 RDH10 REL RELL1 RELL2 RELN RET RETREG1 REV3L RFLNA RGL1 RGS10 RGS16 RGS2 RGS9 RIC3 RIMKLB RIMS4 RIN3 RIT2 RMND5B RMP64 RNASEL RND1 RND3 RNF103 RNF122 RNF125 RNF144A RNF144B RNF145 RNF170 RNF182 RNF208 ROBO1 ROBO2 ROR1 ROR2 RPAP2 RPF2 RPL22L1 RPRM RPS6KA1 RPS6KA2 RPS6KA4 RPS6KL1 RRAD RRAS RRBP1 RRM2B RRP12 RSKR RSPRY1 RSRP1 RUNDC3B RUNX1 RUNX3 RUSC2 RYR1 S100A11 S100A14 S100Z SAC3D1 SACK1F SALL1 SAMD1 SAMD11 SAT1 SAV1 SCARF2 SCD SCMH1 SCN3B SCN4A SCP2 SCT SCUBE2 SDC3 SDF2L1 SDK1 SEC23A SEC31B SEC61G SELENOM SELENOP SEMA3G SEMA4F SEMA6C SEMA6D SEMA7A SENP2 SENP7 SEPTIN11 SEPTIN3 SEPTIN5 SEPTIN6 SERF2 SERGEF SERINC2 SERPINB4 SERPINB6 SERPINB9 SERPINF1 SERTAD1 SERTAD2 SERTAD3 SESTD1 SETD7 SFN SFT2D3 SFXN1 SGCG SGMS2 SGO2 SH2B2 SH2D3A SH2D5 SH3BGRL2 SH3GL3 SH3RF1 SHANK3 SHB SHC2 SHF SHISA3 SHISAL2B SHMT1 SHOX2 SHROOM2 SHROOM3 SHROOM4 SHTN1 SIL1 SIPA1 SIPA1L1 SKIL SLC16A10 SLC16A11 SLC16A2 SLC16A3 SLC16A5 SLC16A9 SLC1A4 SLC22A31 SLC23A2 SLC25A23 SLC25A34 SLC25A36 SLC26A11 SLC26A6 SLC27A3 SLC29A4 SLC2A11 SLC2A13 SLC2A2 SLC2A3 SLC30A1 SLC30A2 SLC30A4 SLC34A2 SLC35C1 SLC35E4 SLC35F3 SLC36A4 SLC37A2 SLC37A4 SLC38A11 SLC38A5 SLC39A4 SLC39A6 SLC39A8 SLC41A1 SLC44A4 SLC45A4 SLC47A1 SLC4A11 SLC5A7 SLC66A2 SLC66A3 SLC68A1 SLC6A15 SLC6A19 SLC6A6 SLC6A7 SLC6A8 SLC7A11 SLCO2B1 SLCO4C1 SLCO5A1 SLFN11 SLFN12 SLFN13 SLFN5 SLIT2 SLIT3 SLITRK3 SLITRK4 SLK SLN SMAD1 SMAD7 SMAP2 SMARCA2 SMARCAD1 SMARCC2 SMDT1 SMIM10L2A SMIM11 SMIM14 SMIM32 SMIM43 SMN1 SMOC2 SMPD1 SMYD3 SNAP91 SNAPC1 SNCG SNRNP48 SNX18 SNX32 SOAT1 SOCS2 SOCS3 SOD3 SORBS3 SORD SORT1 SOSTDC1 SOWAHA SOWAHD SOX11 SOX13 SOX15 SOX5 SP6 SPACA6 SPAG1 SPAM1 SPARC SPATA2L SPATA31E1 SPATA6 SPATC1L SPATS2L SPCS3 SPDYE16 SPEG SPG7 SPHK1 SPIDR SPIN4 SPMIP5 SPOCK1 SPON1 SPON2 SPPL2B SPRN SPRY4 SPSB1 SPTBN1 SPTBN2 SREK1 SREK1IP1 SRF SRGAP2 SRGAP2C SRI SRPX SRSF10 SRSF11 SRSF12 SSC4D SSH3 SST SSUH2 ST14 ST3GAL4 ST3GAL6 ST6GAL1 ST6GALNAC5 ST6GALNAC6 ST8SIA4 ST8SIA5 ST8SIA6 STARD10 STARD3NL STAT5B STK26 STK32B STK39 STMN2 STOX1 SUCO SUGP2 SULF1 SULT1A1 SULT1A4 SULT1B1 SUMF1 SUSD1 SV2C SVEP1 SVIL SYCE1L SYN2 SYN3 SYNDIG1 SYNGAP1 SYNGR1 SYNJ2 SYNPO SYT14 SYT2 SYT6 SYTL1 SYTL5 SZT2 TAC3 TAF1D TAF3 TAGLN TAGLN2 TANC2 TAOK2 TARBP1 TARS3 TAS2R10 TBC1D10A TBC1D10C TBC1D23 TBC1D3L TBC1D4 TBC1D9 TBL1X TBX6 TC2N TCERG1L TCF4 TCF7L2 TCL1A TDRD1 TDRD7 TDRP TEDC1 TEK TENM1 TENM4 TENT4B TENT5C TEP1 TET3 TFDP2 TFRC TGFB1 TGFB2 TGFBI TGFBR3 TGM2 TGM5 THAP6 THBD THBS1 THBS3 THBS4 THOC1 THSD4 THY1 TIAM1 TJP3 TLCD4 TLE2 TLE3 TLL1 TLN2 TLNRD1 TM6SF1 TMC5 TMCC2 TMCO6 TMEFF1 TMEM116 TMEM117 TMEM123 TMEM132D TMEM132E TMEM138 TMEM139 TMEM144 TMEM170A TMEM176A TMEM176B TMEM200A TMEM200C TMEM255B TMEM47 TMEM54 TMEM63A TMEM64 TMEM65 TMEM80 TMEM98 TMPRSS11E TMPRSS13 TMPRSS15 TMSB4X TMT1A TMTC1 TMTC2 TNC TNFAIP2 TNFAIP3 TNFRSF11A TNFRSF21 TNNT2 TNRC6B TNS1 TOP3B TOX2 TP53INP1 TP53INP2 TPCN2 TPM2 TPM4 TPR TPRA1 TPST1 TPT1 TRABD2B TRAF3 TRAM2 TRANK1 TREML2 TRERF1 TRH TRIB2 TRIB3 TRIM34 TRIM36 TRIM38 TRIM46 TRIM5 TRIM52 TRIM56 TRIM58 TRIM61 TRIML2 TRMU TRNP1 TROAP TRPA1 TRPC6 TRPV1 TSC22D2 TSC22D3 TSPAN11 TSPAN13 TSPAN15 TSPAN18 TSPEAR TSSK4 TTC34 TTC39B TTC7A TTC9 TTLL3 TTLL6 TTLL7 TUBB2A TUBB2B TUBB3 TUSC1 TUSC3 TVP23A TWIST1 TXNDC16 TXNIP TXNRD3 TYMP TYRO3 U2AF1 UBAP1L UBC UBE2C UBE2E2 UBE2L6 UBQLN1 UCK2 UCP2 UFL1 UHRF2 ULK2 ULK3 UMODL1 UNC119 UNC5D UNKL UPK3BL2 UPP1 UPRT UQCRH USP28 USP43 USP9Y USPL1 UST UTF1 UTS2R UVSSA VAMP1 VARS2 VASH2 VAT1L VCAN VCL VGLL3 VGLL4 VOPP1 VPS13A VPS35 VPS37D VPS45 VSIG10 VSTM2A VWA5B2 VWC2 VWF WASF3 WASL WDCP WDPCP WDR27 WDR44 WDR55 WDR90 WIPF1 WNT2 WNT2B WNT5A WNT5B WNT7A WSB1 XAF1 XIRP2 XPNPEP1 XRCC2 XXYLT1 YAP1 YPEL1 YPEL2 YPEL4 ZBED11 ZBTB21 ZBTB37 ZBTB46 ZBTB48 ZBTB7C ZBTB8B ZC4H2 ZDHHC11 ZDHHC22 ZDHHC6 ZEB1 ZEB2 ZFC3H1 ZFHX3 ZFP14 ZFP3 ZFP36L2 ZFP62 ZFPM1 ZFYVE9 ZGRF1 ZHX1 ZIC1 ZIC4 ZKSCAN3 ZMAT1 ZNF100 ZNF107 ZNF117 ZNF12 ZNF135 ZNF154 ZNF189 ZNF195 ZNF208 ZNF251 ZNF253 ZNF276 ZNF28 ZNF292 ZNF302 ZNF326 ZNF331 ZNF334 ZNF354C ZNF397 ZNF419 ZNF423 ZNF430 ZNF439 ZNF449 ZNF469 ZNF483 ZNF486 ZNF493 ZNF500 ZNF506 ZNF510 ZNF518A ZNF519 ZNF525 ZNF526 ZNF528 ZNF529 ZNF558 ZNF562 ZNF581 ZNF585B ZNF587 ZNF587B ZNF589 ZNF594 ZNF600 ZNF605 ZNF608 ZNF626 ZNF628 ZNF629 ZNF638 ZNF660 ZNF675 ZNF681 ZNF692 ZNF700 ZNF703 ZNF704 ZNF705D ZNF71 ZNF75D ZNF770 ZNF780A ZNF789 ZNF793 ZNF83 ZNF84 ZNF880 ZNF888 ZNF891 ZNF93 ZRANB2 ZSCAN30 ZSWIM5 ZSWIM9 ZYX
Column: mmc4.xlsx-D4-DEGs_between_SOX15_KO_DPs_and_WT_DPs_cells_at_day_4_padj_0_05_Log2FoldChange_0_5_SOX15_KO_WT_or_Log2FoldChange_-0_5_SOX15_KO_WT

Genes (65): ADAMTS9 AKAP5 ALDH1A2 ATF3 C2orf72 CADM1 CDH11 CDKN1C COL6A3 CSF1 CSRNP1 CYP1A1 DIO3 DLGAP1 DLX5 DUSP1 EN1 ENG FAT2 FGFBP1 FOSL2 GADD45B GLI3 GPC6 GRHL2 HAND2 HMOX1 HOXB5 HOXB6 HOXB8 HOXB9 HS3ST3A1 JUN LRRC32 MAML2 MEIS2 MITF MTUS2 NOG NPBWR1 OAF PDGFRA PITX2 PRKCA PRKCE RAI1 RELN ROBO2 RSPO2 RYR2 SHD SHH SNAI2 SOX9 SPTLC3 ST8SIA2 SVEP1 TBX2 TMEM88 TSHZ1 VEGFC ZEB2 ZFHX4 ZNF503 ZNF703
Column: mmc5.xlsx-Co-upregulated-Co-upregulated_genes_between_SOX15-_-_cells_and_TFAP2C-_-_cells_or_BLIMP1-_-_cells_Related_to_Figure_5
Caption: and BLIMP1−/− (day 4), compared with their controls (Kojima et al., 2017) (Figures S6C–S6H; **Table S4**)  Table S4. Co-upregulated/co-downregulated genes between SOX15−/− cells and TFAP2C−/− cells or BLIMP1−/− cells, related to Figures 4 and S6

Genes (126): ADAM12 AGPAT3 AKAP5 ANGPTL2 APOB ARSI ATF3 C1QTNF5 CCKBR CD69 CDKN1C CHSY3 COL13A1 COL15A1 COL3A1 COL4A1 COL5A2 CPED1 CREB3L1 CSRP2 CTNND2 CXCL14 CYP1A1 CYP27A1 DACT3 DCBLD1 DCLK2 DDAH1 DIP2C DLGAP1 DOK5 DPYSL4 DRD2 DUSP1 EGR2 ENG ETS1 FAM89A FLI1 FLRT2 FOSB FYB1 GADD45B GAMT GIPC3 GPC6 HEY1 HGF HS3ST3A1 IGDCC4 IRF8 JUN KCNMA1 KRT10 LAMC2 LONRF2 LOXL1 LPL LRP3 LRRN4 MAML2 MICAL2 MMP28 MSI1 MTUS2 NCS1 NID1 NOVA2 NPY NTRK2 P4HA2 PAMR1 PARM1 PCDH19 PCDHA10 PCDHA4 PCDHGC3 PDE10A PDGFRB PDLIM2 PITX2 PLEKHG1 PLEKHG6 PLXNB2 PRKAG2 PRR5 RAB32 RASIP1 RBP1 RELN RGL1 RGS16 ROBO2 RRAS RUNX1 SCMH1 SCN3B SELENOM SEMA6D SERINC2 SHF SLC1A4 SLC39A4 SLN SORBS3 SPHK1 SST STMN2 SVEP1 TEK TGFBR3 TGM2 THBD THBS1 TLCD4 TMEM200A TNFAIP2 TNFAIP3 TNNT2 TNS1 TRAF3 TRIM5 VAT1L VWF WIPF1 ZEB2
Column: mmc5.xlsx-Co-upregulated-Unnamed_1

Paper: PMC8185471 (part 2 of 4)
